Paper: PMC6769256
Gene lists read by software from the paper's tables and supplementary files (Rummagene). Names were converted to human gene symbols, whatever the organism studied; row order is not kept.

Column: LSA-2019-00405_TableS3.xlsx-Table_S3-Unnamed_1
Genes (201): TCF3, NEDD4L, PPP3CA, SPTAN1, CSNK1D, TCF12, SPAG9, NOG, HEXB, PLXNB2, TWIST1, NPTX1, TCF4, ALS2, TUBB2B, GRB2, FIG4, FYN, WDR81, RND2, B4GAT1, NTN1, PTPRA, PTPRF, WASF3, EVL, UBB, EPHB2, DNMT3B, VANGL2, RHEB, BRAF, GDPD5, AGRN, PALM, GPC1, IFT172, COBL, EZH2, IRX5, CNP, VCL, SOX4, RAC1, PTPRM, BECN1, SALL3, NF1, SRGAP2, ZMYND8, TIMP2, GPRIN1, SPTBN2, DBN1, NEFM, SFRP1, NAGLU, ADNP2, MAPK3, RAB13, GFRA3, FEZ1, GPRASP3, MAPT, SCRIB, MICALL1, LMO4, SOX8, PRKG1, NSMF, KRAS, MTCH1, PIGT, NOM1, HIPK2, WNK1, EFNB3, SHANK3, NOTCH1, SMARCD3, FBXO7, PCM1, GABRB3, PAK1, EN2, PLXND1, SPG11, BOC, SPTBN1, ITM2C, ACSL4, JAM3, ID4, HAP1, DHFR, SERPINF1, CYFIP1, CYB5D2, STMN3, EFHD1, MAPK8IP2, SDK2, CTTN, POU4F1, UNC5B, PPP1R9B, LMX1B, SYNGAP1, SIRT2, PPP1CC, MTOR, CDKN1C, PAK4, MACF1, ZEB1, GAK, GPRC5B, STX3, CELSR1, ZPR1, NRCAM, GAS6, EPB41L3, CLN5, EPHA3, HDAC5, NDRG4, NDRG1, KIF20B, FBXO38, UST, CRMP1, BCL6B, FKBP1B, DGUOK, NECTIN1, ADGRL3, SDC2, NR2F1, CXCL12, MYH10, ATAT1, NR2F6, FGFR1, PRKCH, MXRA8, KIDINS220, ROBO3, NAPA, CDKN2C, PLXNA2, CAPRIN2, SEMA6C, KIF26A, MED12, OBSL1, UNK, NOTCH3, RERE, VASP, PBX1, SEMA6A, BMAL1, LAMC3, PPP2R5B, ARHGEF2, FARP1, EFNA5, DPYSL4, ULK2, EN1, NRBP2, SMARCA1, NAV1, WDR62, MTPN, NCS1, SLIT2, FZD7, BCHE, PARD3, LRP1, PLPP3, BAX, CDK5, MAP1S, NDNF, FZD4, EGFR, ULK1, FZD2, DAB2IP, DNM2, TENM1, STRN, RNF10, GLI3, ITGB1, NCAM1, SLITRK5, MNX1

Column: LSA-2019-00405_TableS3.xlsx-Table_S3-Unnamed_2
Genes (286): VCL, FZD4, CDKN1C, CELSR1, EPOR, TCF7, CTNS, WDR62, FOXC1, PPP1R9B, ADNP2, STK36, TRNP1, FKBP1B, JAM3, FYN, BRAF, ABAT, EFNB3, GABRB3, PRKACA, CAPRIN2, MAPK3, CC2D2A, EIF2AK3, BAX, ULK1, MDK, TENM1, CSNK1D, NR2F1, SOX4, MACROH2A2, MACF1, NEFM, HIPK2, GAS6, IGSF8, XAB2, HES4, OBSL1, HMGCS1, RCAN1, NOTCH1, FIG4, CDKN2C, DCTN1, ULK2, MTPN, EPB41L3, SLITRK5, SPTAN1, PAK4, SERPINF1, CTTN, PIGT, MICALL1, UNC13B, NDRG2, NSMF, NDRG1, LMO4, STX3, RNF10, PCDH9, SULF2, GSK3A, GPRASP3, EZH2, PCM1, TWIST1, PLXNA2, PAK1, CNP, GPRC5B, PTPRF, C2CD3, ARHGEF2, WNK1, NRCAM, DPYSL4, ITGB1, DGUOK, ARID1B, BASP1, EFHD1, ACSL4, HAP1, MAPK8IP2, RRM1, ZEB1, NPAS1, SRGAP2, SMARCA4, UBB, RND2, TIMM8A, ARID1A, LAMC3, TCF4, SIRT2, DLG1, PALM, ITGA8, COBL, GAK, MTHFD1, EVL, DEAF1, DLC1, EPHA3, GPM6B, PLPP3, EFNA5, MAP1S, NCS1, ATP6V0D1, FZD7, EN2, NPTX1, TFAP2A, CLSTN1, SOX8, ADGRL3, IFT172, MSI1, MSX1, NOG, GDPD5, BCL6B, BECN1, DNMT3B, DAB2IP, PPP1CC, CTSV, KIF26A, TPBG, CXCL12, ZMYND8, SMPD1, TPP1, FBXO38, KRAS, STMN3, LRRC4B, PARD3, SPG11, SLIT2, PRKCH, SEMA6C, ITM2C, NF1, PRKG1, ADGRA2, MTCH1, TCF12, FBXO7, EPHB2, GRB2, TUBB2B, BOC, SPAG9, TIMP2, CADM1, ATAT1, SFRP1, MAPT, UNC5B, NLGN2, FARP1, ALS2, ATP2B4, MYH10, TYRO3, DOK4, TBCB, RAC1, NTN1, HES6, LMX1B, LRP1, RHEB, TBX1, FGFR1, STRN, PPP2R5B, PPP3CA, DVL2, DHFR, NR2F6, MAPKAP1, GPRIN1, NCAM1, SCRIB, MEN1, NME5, CLN5, WDR81, CRMP1, NOTCH2, BMAL1, SSBP3, G6PD, SYNGAP1, SDK2, PLXNB2, ITM2B, UNK, NOTCH3, KCNQ2, AGRN, BCHE, SHANK3, NES, GPC1, NEDD4L, ABR, FZD2, PLOD3, UST, MED12, DNM2, HEXB, NDRG4, FEZ1, ADGRL1, GLI3, NAGLU, TSC2, HYCC1, CLSTN3, SMARCA1, KIDINS220, CNTFR, NAV1, MNX1, KDM7A, ZPR1, SMARCD3, ROBO3, NRBP2, MXRA8, PTPRM, HDAC5, ID4, PRPS1, VASP, BAG6, BBS2, EN1, CYB5D2, POU3F3, CDK5, FUZ, SPTBN1, IRX5, EGFR, NAPA, VANGL2, PTPRA, SDHA, B4GAT1, SDC2, NECTIN1, NOM1, KIF20B, WASF3, CYFIP1, ADGRB2, PLXND1, GFRA3, SPINT2, DBN1, SEMA6A, SPTBN2, SALL3, NDNF, PBX1, POU4F1, RERE, COL4A1, MTOR, RAB13, TCF3, MEF2D, JARID2
